Gene lists read by software from the paper's tables and supplementary files (Rummagene). Names were converted to human gene symbols, whatever the organism studied; row order is not kept.

Genes (5): MMP9 IL10 MMP2 COL1A1 WDR1
Column: 41419_2024_6482_MOESM7_ESM.docx-6-gene

Genes (58): SNRPN CDH11 COBLL1 STRN4 RBMS1 NUDT4B PPP2R3A MYADM PIP SLC1A1 CIAO1 CDC42BPB LPP CTNNA2 NUP93 KCMF1 MCCC1 SCOC PXDN SIL1 RBBP4 TXLNA ACTA2 POLR2C POLR2J SEC16A NDEL1 UBE2J1 SYNPO2 ZNF157 RNF31 PDS5A KIF11 MAP1S POLR2E FXR2 UBA2 ATG2B HINT1 EXOC2 UCHL3 CTTNBP2NL HLA-B LIMD1 RPAP3 NTPCR STRN3 ARMC6 GRWD1 WDR1 SPEN DDX18 PPFIBP1 ZC3H15 RHOG MRPL44 CDR2L SEC61G
Column: 41419_2024_6482_MOESM7_ESM.docx-8-Gene

Paper: PMC10827722
